Paper: PMC11019958
Gene lists read by software from the paper's tables and supplementary files (Rummagene). Names were converted to human gene symbols, whatever the organism studied; row order is not kept.

Column: jvi.01649-23-s0002.docx-1-Name
Genes (7): ATP5MG, MYO1D, TIMM8B, TXNDC5, PPP1R12A, LMAN1, RCN2
